Paper: PMC11438347
Source: Rummagene, which extracts columns of genes from supplementary tables. Genes are given as human symbols even where the study used another organism, and not in the table's order.

Column: NRR-20-917.nxml-Table_2-Gene
Genes (9): YIPF5, SPTAN1, DEPDC5, CPEB1, PTPA, CDK5, UGP2, STXBP1, SLC6A1
